Paper: PMC3809898
Source: Rummagene, which extracts columns of genes from supplementary tables. Genes are given as human symbols even where the study used another organism, and not in the table's order.

Column: v1.xml-Table_1-SYMBOL
Genes (22): FILIP1L RGS4 PTPRR ABCG1 DCN ACKR3 IGFBP3 ID2 IL6 IGFBP7 RAB8A SPOCK1 PDGFRB MYLK COL4A1 POSTN DRAM1 ID3 XAF1 SULF1 GAS6 ID1
